Paper: PMC5741059
Source: Rummagene, which extracts columns of genes from supplementary tables. Genes are given as human symbols even where the study used another organism, and not in the table's order.

Column: supp_gr.222109.117_Supplemental_Table_S3.xlsx-Sheet1-Unnamed_1
Caption: Supplemental Material
Genes (167): AAGAB AATF ABCF1 AGAP5 AGTPBP1 AHNAK ANAPC11 ANXA13 ARL17A ARL17B ASNS ATF5 ATP5MF-PTCD1 AURKA BABAM2 BAZ1A BCKDHB BUB1B BUB3 CARD11 CBS CDK2AP1 CMC2 CMC4 CYP39A1 DCAF1 DEGS2 DHDDS DNAJC2 DOT1L E2F4 EEF1A1 EEF1B2 EEFSEC ENAH ENDOG ENOX1 EPC2 ERGIC1 EXOC4 FAM13A FERMT2 FOXK2 FRYL FTH1 GCLM GLRX5 GNG11 GNMT GOLGA8H GPNMB GRIP1 GSE1 H3-3A HERC2 HMGN2 HNRNPA1 HNRNPA2B1 ICE2 INTS10 ITPR1 KCNQ5 KIF18B KLHDC1 KPNA2 KRT14 KRTCAP2 KTN1 LCMT1 LRCH3 LTBP1 MED23 MLF1 MROH1 MRPL13 MTHFD1L MTHFD2L MXI1 NCK1 NGLY1 NHLRC3 NME7 NOL10 NSF NUP133 OCIAD1 ODC1 OGFOD3 PANK2 PAPSS1 PARG PATL1 PDS5B PEX11A PFDN5 PLK1 PLOD2 PLOD3 POLR1D POM121C POMZP3 PPP2CA PPP2R5C PRH2 PRKACB PRKCH PRPF40A PRR16 PRR5L PRSS23 PSMB1 PSMD6 PTMS RAB28 RAB31 RAB37 RAC1 RANBP2 RBM39 RBMS1 RCC1 RNF130 RNPC3 RPF1 RPL10 RPL17 RPL30 RPL32 RPL37 RPLP1 RYBP SEC22B SHISA9 SKP2 SLA SLC44A1 SNRPA1 SNRPB SP100 SRRM1 STPG2 SUCLG1 TBX19 TES TIAL1 TIMM23 TIMM23B TNFRSF21 TOGARAM2 TOMM70 TOP6BL TOX4 TPST1 TRO TSC22D1 U2AF1L4 UBA1 UBE2D3 UBL5 VCL VKORC1L1 YTHDC1 ZC3H13 ZMYM5 ZNF532 ZNRF3 ZP3
